Source: Rummagene, which extracts columns of genes from supplementary tables. Genes are given as human symbols even where the study used another organism, and not in the table's order.

Genes (9): ABCC1, ABCC2, ABCC3, ABCC4, ABCC5, ABCG2, ABL1, AKT1, ALK
Column: Table1.docx-0-ABCB1
Caption: Click here for additional data file

Genes (9): BCR, BRAF, BRCA1, BRCA2, CCND1, CCND2, CDA, CYP19A1, CYP1A1
Column: Table1.docx-0-AR
Caption: Click here for additional data file

Genes (8): CYP1B1, CYP24A1, CYP27B1, CYP2B6, CYP2C19, CYP2C9, CYP2E1, CYP3A4
Column: Table1.docx-0-CYP1A2
Caption: Click here for additional data file

Genes (8): DCK, DDB1, DYNC2H1, EGFR, EML4, ERCC1, ERCC2, ERCC3
Column: Table1.docx-0-CYP3A5
Caption: Click here for additional data file

Genes (9): ERCC5, ESR1, EWSR1, EZH2, F2R, FGFR4, FLT3, GSTA1, GSTP1
Column: Table1.docx-0-ERCC4
Caption: Click here for additional data file

Genes (9): JAK1, JAK2, JAK3, KDR, KIT, KRAS, LINS1, MET, MLH1
Column: Table1.docx-0-HRAS
Caption: Click here for additional data file

Genes (9): MSH6, MTHFD1, MTHFR, MTOR, NF1, NR1I2, NR1I3, NRAS, PARP1
Column: Table1.docx-0-MSH2
Caption: Click here for additional data file

Genes (9): PDGFRB, PGR, PIK3CA, PTEN, REL, RET, ROS1, RRM1, TERT
Column: Table1.docx-0-PDGFRA
Caption: Click here for additional data file

Genes (5): TP53, TSC1, TSC2, VHL, XRCC1
Column: Table1.docx-0-TOP1
Caption: Click here for additional data file

Genes (5): BRCA1, EWSR1, MSH2, MSH6, TSC2
Column: fphar-13-778193.nxml--Gene
Caption: tested by NGS for gene variants (Supplementary Data). Mutations were detected in 5 genes (**Table 2**)  Gene mutations in DIGNucleotideTSC2BRCA1MSH2MSH6EWSR1

Paper: PMC8970592
